Source: Rummagene, which extracts columns of genes from supplementary tables. Genes are given as human symbols even where the study used another organism, and not in the table's order.

Genes (7): KHSRP CELF1 YBX1 TIA1 TIAL1 ZFP36 ILF3
Column: fimmu-03-00398.nxml--RBP
Caption: Table **1**  Representative list of signaling kinases regulating RBP functionTIS11TIS11bHuRTIA1TIARKSRPNF90hnRNP FCELF1NucleolinIMP2YB1

Paper: PMC3530045
